Paper: PMC3663781
Source: Rummagene, which extracts columns of genes from supplementary tables. Genes are given as human symbols even where the study used another organism, and not in the table's order.

Column: 1471-2164-14-321.pdf-1-Gene_name; 1471-2164-14-321.nxml--Gene_name
Caption: The endometrial expression of ARSA, MUC1**3**  A summary of the overall effects of day, pregnancy status and progesterone (P4) concentrations on endometrial expression of selected genes that encode for secreted proteinsAPOA1ARSACYR61DCNLCATMGPMUC13NCDNNMNNPNTNXPH3PENKPLIN2TINAGL1
Genes (13): ARSA, APOA1, LCAT, PLIN2, TINAGL1, MGP, NPNT, NXPH3, CCN1, DCN, PENK, NCDN, MUC13

Column: 1471-2164-14-321.nxml--Entrez_gene_symbol
Genes (15): TINAGL1, ARSA, APOA1, PLIN2, PENK, MGP, LCAT, NXPH3, NCDN, NPNT, CCN1, RPL19, DCN, ACTB, MUC13
